Paper: PMC9544565
Source: Rummagene, which extracts columns of genes from supplementary tables. Genes are given as human symbols even where the study used another organism, and not in the table's order.

Column: JNR-100-1921-s001.docx-1-SHIRPA
Caption: For an overview of primary antibodies used, see Table **S1**  FIGURE S1 KA‐induced seizures in WT and Ngb‐KO female mice. The Ngb‐KO mice (n = 6 per group) displayed increased sensitivity to seizures compared with the WT controls (n = 6 per group). An observed increased cumulative seizure score indicative of more severe seizures was observed for Ngb‐KO mice as compared to WT 75 min (Student's t‐test, t(10) = 4.616, p = .0010) after KA injection (whereas it did not reach significant levels after 120 min; Student's t‐test, t(10) = 1.112, p = .2920). 75 min was the first time point selected for c‐fos mRNA measurement. *p < .05, Student's t‐test. Data are mean ± SD with each replicate shown in scatter plots TABLE S1 Primary antibodies TABLE S2 Behavioural phenotype assessment, primary screen (SHIRPA) TABLE S3 Behavioural phenotype assessment of locomotion, anxiety‐like behaviour, learning and memory, and depression‐like behaviour  Click here for additional data file
Genes (6): EIF3K, F8, ATP5PF, F10, F9, F7
